Paper: PMC2774242
Source: Rummagene, which extracts columns of genes from supplementary tables. Genes are given as human symbols even where the study used another organism, and not in the table's order.

Column: v1.xml-Table_1-Feature_Label
Genes (5): ATP5PF F2 F3 F5 F7
